Paper: PMC13792404
Gene lists read by software from the paper's tables and supplementary files (Rummagene). Names were converted to human gene symbols, whatever the organism studied; row order is not kept.

Column: v1.xml-Table_1-Primer
Genes (14): ATXN3, FCGR3B, GAPDH, IGF2, IL18, IL6, MAPT, MRC1, MT-CO2, PTGS2, RELA, SIRT6, SNCA, TP53
